Gene lists read by software from the paper's tables and supplementary files (Rummagene). Names were converted to human gene symbols, whatever the organism studied; row order is not kept.

Genes (28): ABCA1, ABCA2, ABCA3, ABCA5, ABCA7, ABCB1, ABCB10, ABCB6, ABCB7, ABCB8, ABCB9, ABCC1, ABCC10, ABCC2, ABCC5, ABCD1, ABCD2, ABCD3, ABCD4, ABCE1, ABCF1, ABCF2, ABCF3, ABCG1, ABCG2, ABCG4, TAP1, TAP2
Column: 41598_2022_10311_MOESM1_ESM.docx-0-Unnamed_0
Caption: analysed for the expression profile of genes encoding the ABC proteins in the previous works**1**  Supplementary Information

Genes (33): ABCA12, ABCA2, ABCA3, ABCA4, ABCA5, ABCA7, ABCB1, ABCB10, ABCB6, ABCB7, ABCB8, ABCB9, ABCC1, ABCC10, ABCC2, ABCC3, ABCC4, ABCC5, ABCC6, ABCC8, ABCD1, ABCD3, ABCD4, ABCE1, ABCF1, ABCF2, ABCF3, ABCG1, ABCG2, ABCG4, PPIA, TAP1, TAP2
Column: 41598_2022_10311_MOESM1_ESM.docx-1-Unnamed_0
Caption: analysed for the expression profile of genes encoding the ABC proteins in the previous works**1**  Supplementary Information

Paper: PMC9023544
